Source: Rummagene, which extracts columns of genes from supplementary tables. Genes are given as human symbols even where the study used another organism, and not in the table's order.

Genes (10): TBC1D9B, APOC1, SPCS3, APOE, FERMT2, ADAMTS17, SGCZ, TOMM40, ESR1, NECTIN2
Column: 41398_2020_1074_MOESM2_ESM.xls-S4_AMYLOIDstatus_allDX-Unnamed_15
Caption: can be found in Supplementary righthandcolumns of Table 2 and bottom part of SupplementaryTable **19**  Supplementary Tables

Genes (9): KIAA1217, SPHKAP, EFR3A, APOC1, APOE, RBM46, TOMM40, LCLAT1, NECTIN2
Column: 41398_2020_1074_MOESM2_ESM.xls-S7_Central_CSF_ratiodich-Unnamed_16
Caption: can be found in Supplementary righthandcolumns of Table 2 and bottom part of SupplementaryTable **19**  Supplementary Tables

Genes (6): RAPGEF5, NECTIN2, TOMM40, APOE, KCNE4, APOC1
Column: 41398_2020_1074_MOESM2_ESM.xls-S8_Local_AB42_Abnormal-Unnamed_15
Caption: can be found in Supplementary righthandcolumns of Table 2 and bottom part of SupplementaryTable **19**  Supplementary Tables

Genes (12): APOC1, APOE, SPHKAP, NEURL1B, WDR89, NECTIN2, TOMM40, NALF1, RAB37, KIAA1217, GNAI1, PTPRD
Column: 41398_2020_1074_MOESM2_ESM.xls-S11_log_Central_CSF_AB4240ratio-Unnamed_13
Caption: can be found in Supplementary righthandcolumns of Table 2 and bottom part of SupplementaryTable **19**  Supplementary Tables

Genes (10): ECSCR, LIPC, TIAM1, STING1, CNTN6, ZNF230, PROB1, CALN1, CRYM, SAV1
Column: 41398_2020_1074_MOESM2_ESM.xls-S15_Local_TTAU_Abnormal-Unnamed_15
Caption: can be found in Supplementary righthandcolumns of Table 2 and bottom part of SupplementaryTable **19**  Supplementary Tables

Genes (30): PRTG, BID, DBNL, DNAJA3, AKAP6, NTM, UBTD1, SNX7, PROB1, CTSW, GMNC, ZMAT3, ATN1, PRMT8, ZSCAN18, COL13A1, TOR4A, ASB8, LZTS3, LRRC23, PACS1, FYN, NOG, POLM, SPIC, SLC35F4, APBB2, GALNT14, COL2A1, FBXO21
Column: 41398_2020_1074_MOESM2_ESM.xls-S16_Ttau_ASSAY_Zscore-Unnamed_13
Caption: can be found in Supplementary righthandcolumns of Table 2 and bottom part of SupplementaryTable **19**  Supplementary Tables

Genes (13): ANKRD11, BEND6, KIAA1586, CEP85L, PTPRF, MS4A4E, MS4A6A, KRT4, ZNF831, SLC6A18, SPATA22, BAG2, CCDC126
Column: 41398_2020_1074_MOESM2_ESM.xls-S17_Local_PTAU_Abnormal-Unnamed_15
Caption: can be found in Supplementary righthandcolumns of Table 2 and bottom part of SupplementaryTable **19**  Supplementary Tables

Paper: PMC7680793
